Source: Rummagene, which extracts columns of genes from supplementary tables. Genes are given as human symbols even where the study used another organism, and not in the table's order.

Genes (6): IFNGR1, IL1B, IL12RB1, TNF, IL12B, IL10
Column: 1475-2875-11-409.nxml--Gene
Caption: Because ancestry proportions differ between malaria patients and controls (Table 1), the association between 1**3**  Structured population association test for haplotypes association between malaria and control samplesIL1BIL10IL12BIL12RB1TNFIFNGR1

Paper: PMC3537609
